Paper: PMC5809918
Gene lists read by software from the paper's tables and supplementary files (Rummagene). Names were converted to human gene symbols, whatever the organism studied; row order is not kept.

Column: 12864_2018_4517_MOESM5_ESM.xlsx-Sheet1-Unnamed_0
Caption: association is also defined by a p-value and a ratio value. A total of 1**5**  Components of the top five toxicity pathways as determined by temperature-regulated proteins and predicted by IPA analysis. Exp fold change and Exp p-value correspond with the fold change value and the adjusted p-value (using Benjamini Hochberg correction), respectively, reported in Additional file 3. (XLSX 52 kb)
Genes (32): ACAD11, ACADL, ACOX1, ACOX3, AKR1D1, ALDH5A1, ATP5MG, CASP3, CAT, COX4I2, COX6B1, COX7A2L, CYP1A1, ECI2, EHHADH, EPHX1, FKBP11, GCDH, GSTT1, IVD, MSRB2, MT-CO2, PARK7, PHB1, PRDX1, PRDX3, PRDX4, PRDX6, SDHA, SOD2, TKT, YWHAE

Column: 12864_2018_4517_MOESM3_ESM.xlsx-Sheet1-Human_orthologue
Caption: at least six of the nine biological replicates in either treatment group (Additional file **3**)  Total number of quantifiable proteins. Proteins identified on the basis of two or more unique matching peptide sequences and presence in at least six of the nine biological replicates in either treatment group (XLSX 160 kb)
Genes (630): AARS1, ABAT, ACAD11, ACADL, ACADM, ACAT2, ACO1, ACOX1, ACOX3, ACP1, ACTB, ACTN1, ACTR1B, ACTR3, ACY1, ACY3, ADH5, ADRM1, AFMID, AGMAT, AGXT, AGXT2, AK2, AKR1B1, AKR1D1, AKR7A2, ALAD, ALDH18A1, ALDH2, ALDH5A1, ALDH6A1, ALDH7A1, ALDOA, ALDOB, ALYREF, AMBP, ANP32A, ANP32B, ANP32E, ANXA1, ANXA11, ANXA13, ANXA4, ANXA5, AP2B1, AP2M1, APEX1, APMAP, APOA1, APOA4, APOH, ARCN1, ARF4, ARG1, ARHGAP15, ARPC2, ARPC3, AS3MT, ASNS, ASS1, ATOX1, ATP1A1, ATP5F1B, ATP5F1C, ATP5IF1, ATP5MF, ATP5MG, ATP5PB, ATP5PF, ATP5PO, ATP6V1A, ATP6V1B2, ATP6V1E1, BANF1, BCAT1, BCCIP, BCO2, BDH2, BHMT, BKGD, BLVRB, BOLA2, BTF3L4, C1QBP, CALM1, CALR, CAMK2D, CAP1, CAPNS1, CAPZA1, CARS1, CASP3, CAT, CCT2, CCT3, CCT4, CCT5, CCT8, CDH1, CHCHD2, CHCHD3, CIRBP, CISD1, CKB, CLTA, CMAS, CNBP, CNDP2, CNN3, CNP, CNPY1, CNPY2, COMTD1, COPA, COPB1, COPG2, COPZ1, COQ7, COQ9, COX4I2, COX5A, COX5B, COX6B1, COX7A2L, COXFA4, CPNE3, CREG1, CRYL1, CRYZ, CSTB, CTBP2, CTH, CTSA, CTSB, CTSC, CTSD, CTSZ, CUTA, CYB5A, CYB5R2, CYC1, CYCS, DAO, DARS1, DBNL, DCTN2, DCXR, DDB1, DDT, DDX39A, DDX5, DECR2, DERA, DHRS1, DHRS11, DHRS4, DKC1, DLD, DMAC2L, DNPEP, DPP3, DPYS, DTYMK, DYNLL1, ECHS1, ECI2, EEF1A2, EEF1D, EEF1G, EEF2, EFHD2, EHD4, EHHADH, EIF2S1, EIF2S3, EIF3A, EIF3C, EIF3E, EIF3H, EIF3I, EIF3K, EIF3M, EIF4A3, EIF4B, EIF4H, EIF5A, EIF6, ELAVL1, ELOB, EML1, ENO1, ENO3, EPHX1, EPHX2, ERLIN2, ESD, ETFA, ETFDH, ETHE1, FABP2, FABP3, FARSA, FARSB, FBL, FBP1, FDPS, FDX1, FGFR1, FKBP11, FKBP1A, FKBP2, FKBP3, FKBP4, FLOT1, FN1, FTCD, FTH1, FUBP3, G6PD, GAMT, GAPDH, GART, GATD3, GCA, GCAT, GCDH, GCSH, GFPT1, GFUS, GLO1, GLOD4, GLUD1, GM2A, GMFB, GNB1, GOT1, GOT2, GPI, GPT2, GRHPR, GRN, GRPEL1, GSN, GSR, GSTA3, GSTO1, GSTP1, GSTT1, H1-5, H2AZ2, H3-3A, HAAO, HABP4, HADHA, HADHB, HAO1, HAO2, HBA1, HBB, HDLBP, HEXB, HHIPL1, HIBADH, HIBCH, HINT1, HMGB2, HMGB3, HMGCL, HNMT, HNRNPA0, HNRNPAB, HNRNPDL, HNRNPH1, HNRNPK, HNRNPM, HNRNPR, HPD, HPGD, HPRT1, HSD17B10, HSDL2, HSPA1A, HSPA5, HSPA9, HSPD1, HYI, HYOU1, ILF2, IMMT, IQGAP1, ISOC1, IVD, JUP, KHK, KRT8, KYAT3, LAT2, LCP1, LDHB, LECT2, LGALS2, LGALS9, LGMN, LIPA, LUM, LYPLA2, MACROD1, MACROH2A2, MANF, MARCKS, MAT1A, MAT2A, MCCC1, MCCC2, MCFD2, MDH1, MDH2, ME3, MGST3, MICOS13, MIF, MSN, MSRB2, MT-CO2, MTAP, MTARC1, MTCH2, MTPN, MYEF2, MYH9, NACA, NANS, NAT1, NCOA5, NDRG1, NDUFA10, NDUFB10, NDUFB4, NDUFS1, NDUFS3, NDUFS8, NDUFV1, NDUFV2, NHP2, NIPSNAP3A, NIT2, NME1, NOP56, NPC2, NPEPL1, NPM1, NUDT5, NUTF2, OAT, OLA1, P4HB, PA2G4, PARK7, PCBD1, PCBP2, PCNA, PDAP1, PDCD5, PDHA1, PDHB, PDIA3, PDIA5, PDIA6, PDXK, PDXP, PEBP1, PECR, PFDN2, PFKFB4, PFN2, PGAM1, PGD, PGK1, PGLS, PGM1, PGRMC1, PHB1, PHB2, PHPT1, PHYH, PIR, PLA2G12B, PLBD1, PMM2, PPA1, PPAT, PPIA, PPIB, PPIF, PPM1G, PPP1CB, PPP1CC, PPP2CB, PPP2R1B, PPT1, PRDX1, PRDX3, PRDX4, PRDX5, PRDX6, PREP, PRKACB, PRPS2, PRPSAP1, PSAP, PSD3, PSMA1, PSMA2, PSMA3, PSMA4, PSMA5, PSMA6, PSMA7, PSMB2, PSMB3, PSMB4, PSMB5, PSMB6, PSMB7, PSMC2, PSMC3, PSMC4, PSMC5, PSMC6, PSMD11, PSMD12, PSMD14, PSMD2, PSMD4, PSME1, PSME2, PTBP1, PTBP2, PTER, PTGES3, PURB, PYCARD, PYCR2, PYGB, PYGM, QDPR, RAB11A, RACK1, RAD23A, RAD23B, RAN, RANBP1, RARS1, RBKS, RBM4B, RBP1, RGN, RHOA, RIDA, RNPEP, RPE, RPL10, RPL10A, RPL11, RPL12, RPL13, RPL13A, RPL14, RPL15, RPL17, RPL18, RPL18A, RPL19, RPL21, RPL23, RPL23A, RPL24, RPL28, RPL3, RPL30, RPL31, RPL32, RPL34, RPL35, RPL35A, RPL38, RPL5, RPL6, RPL7A, RPL8, RPL9, RPLP2, RPN1, RPS10, RPS11, RPS12, RPS13, RPS14, RPS15, RPS15A, RPS16, RPS18, RPS19, RPS2, RPS20, RPS21, RPS23, RPS24, RPS25, RPS27, RPS28, RPS29, RPS3, RPS5, RPS6, RPS7, RPS8, RPS9, RPSA, S100A1, SAR1A, SDHA, SEC11A, SEC13, SEC61B, SEPHS1, SERBP1, SERPINB1, SERPINH1, SFPQ, SH3BGRL3, SHMT2, SKP1, SLC25A11, SLC25A20, SLC25A3, SLC25A5, SND1, SNRPA1, SNRPD3, SNU13, SNX1, SNX12, SNX2, SOD1, SOD2, SORD, SPCS1, SPCS3, SPR, SPTAN1, SRI, SRP54, SRP9, SRSF1, SRSF2, SRSF5, SRSF6, SRSF9, SSB, SSR1, STAT5B, STEAP4, STMN1, STOM, SUB1, SUCLG1, SULT2B1, SUMO2, SYK, SYNC, SYNCRIP, TAGLN, TALDO1, TBCB, TCP1, TERF1, TFG, TGM2, TIAL1, TIMM13, TKT, TKTL2, TMED10, TMED2, TMED9, TMEM14C, TMLHE, TOLLIP, TOMM22, TPD52, TPD52L2, TPI1, TPM1, TPM3, TPM4, TPMT, TPP1, TPT1, TUBB, TUBB1, TUBB2A, TUFM, TXN, TXNDC17, TXNL1, TYMP, U2AF1, U2AF2, UBA2, UBE2D2, UBE2L3, UBE2N, UBE2V1, UBQLN4, UBXN1, UCHL3, UCHL5, UGP2, UPB1, UQCRC1, UQCRFS1, VDAC2, VPS35, WDR1, XDH, XPNPEP1, YWHAE, YWHAH, YWHAZ

Column: 12864_2018_Article_4517.nxml--Human_orthologue
Caption: A total of 84**2**  List of differentially abundant proteins with fold changes > 2 in liver of pre-harvest Atlantic salmon held at 15 °C and 21 °CACOX3LECT2BHMTNT5C3ATBCBEEF2ST2S2KPYKHMGB3APOA1HSPA8STMN1PCNATPT1GAMTLIPANDRG1PSAPPECRSERBP1BCO2APOBUGT2A1HPGDPBLDSERPINH1FTLCNPY2STOM
Genes (27): ACOX3, APOA1, APOB, BCO2, BHMT, CNPY2, EEF2, FTL, GAMT, HMGB3, HPGD, HSPA8, LECT2, LIPA, NDRG1, NT5C3A, PBLD, PCNA, PECR, PSAP, SERBP1, SERPINH1, STMN1, STOM, TBCB, TPT1, UGT2A1
